Source: Rummagene, which extracts columns of genes from supplementary tables. Genes are given as human symbols even where the study used another organism, and not in the table's order.

Genes (221): DNAJC30 UBE3A TIMM23B NPAP1 FAM25G NSUN5 CDR2 ASPHD1 DGCR6 PTPRN2 ASAH2 NCF1 CDC45 CLDN3 DYNC2I1 UQCRC2 ARHGAP22 ABCC1 GOLGA8R PI4KA UBXN7 ARHGAP11A FAN1 SLC7A4 RRN3 CLDN5 NDE1 LRRC74B RANBP1 CORO1A GP1BB CLDN4 EEF2K FBXO45 AGAP9 FAM170B DLG1 CRKL ABHD11 ERCC6 TMEM273 WASHC2A TBX1 SCARF2 DOC2A SCG5 THAP7 ATP10A SEPTIN5 MARF1 GJA8 TAOK2 GABRA5 MAGEL2 AIFM3 SYT15 GOLGA8N NOMO3 BCL9 ESS2 FRMPD2 MAPK3 MPV17L ESYT2 TJP1 ARVCF PAK2 CNTNAP2 MAZ GABRB3 TXNRD2 TRMT2A MELTF SNURF QPRT NTAN1 TRIM74 SDR42E2 CLIP2 WDFY4 DGCR8 GOLGA8J KLHL22 TRPM1 GSC2 TMEM270 GOLGA8M SGMS1 UFD1 MYH11 PRKAB2 C10orf53 GTF2IRD1 VIPR2 OR4N4 ACP6 NDN POLR3E MOSMO NPY4R KLF13 SLC25A1 SEZ6L2 CHRNA7 XYLT1 BUD23 PRODH STX1A CHAT NIPA2 MTMR10 LAT2 ZG16 C10orf71 ZDHHC8 CDIPT VSTM4 MLXIPL SLC18A3 GOLGA8K TBL2 RTN4R TMEM219 BCL7B HIC2 DGCR6L HIRA PCYT1A ENTREP2 ELN GPRIN2 PIGX GOLGA8G CEP20 SNAP29 TSSK2 LRRC18 OTUD7A MRPL40 VPS37D TLCD3B VWA3A GNB1L LIMK1 EIF4H CHRFAM7A BDH1 RTL10 GOLGA8O SLC51A SENP5 PDZD9 MAPK8 GPHRB OR4M2B COMT RNF168 NOMO1 ABCC6 SPN MED15 MVP RFC2 GOLGA6L2 GOLGA8Q PIGZ FMO5 NRROS OGDHL AGAP6 YPEL3 INO80E TANGO2 GABRG3 HERC2 SMCO1 CCDC188 PPP4C DYNLT2B SERPIND1 DRGX BMERB1 TBX6 GOLGA8H ZNF74 GOLGA8S HIRIP3 FIMP1 C22orf39 CLTCL1 PDXDC1 FKBP6 MKRN3 LZTR1 ZDHHC19 KCTD13 GOLGA8F CHD1L TM4SF19 GDPD3 WDR53 CEP19 METTL27 NSMCE3 PRRT2 ALDOA OCA2 P2RX6 TRIM50 KIF22 GOLGA8T C16orf54 BAZ1B NCBP2 PARG DGCR2 GREM1 NCAPG2 NIPA1 FZD9 SNRPN
Column: ncomms14366-s7.xlsx-Known_pathogenic_regions-Ensembl_ID
Caption: Supplementary Data 6Table of genes from pathogenic regions included in Figure 3

Genes (193): PPFIBP1 PTCH1 LRBA RAI1 FBXL18 CREBBP EPCAM GALNTL6 GRM7 CYBA CFTR UBE3A HERC2 PRDM2 ANK1 NFIA PCDH15 DOCK8 DOCK3 TCF4 ST6GALNAC3 COL11A1 BPNT2 XPO1 CDH13 ROR2 MRPL23 NKAIN2 RYR2 CDR2 PTCH2 EHMT1 LPL IRX1 RUNX2 SNRPN ACOX1 FAT4 GPHRB OCA2 MSX2 KANK1 MTA1 MLLT3 LRP1B LAMA2 QKI SMG6 RASGEF1B TRANK1 NR3C2 CHD8 MSH2 FOXL2 LRRC28 CHD7 ASPM PRDM16 PAFAH1B1 GRID2 YWHAE RIMS1 IRX2 MYH7 RBFOX1 TCOF1 SHANK3 SCN1A NF1 LPP PRKCZ DGCR6L NRXN3 PTPRC AUTS2 COL1A2 ROBO1 NF2 DUSP10 ADGRL1 SUGCT WNK1 UBE2L3 MEF2C CACNA1A IGSF21 FBN2 ACVR2A PAX2 TNRC18 CDYL PARD3B GLIS3 PDZK1 SNUPN CNTNAP2 GPHRA FOXP1 FBN1 USP18 NALCN PARP10 MNX1 SPHKAP TRPS1 CADM2 PMS1 PPP1R9A DAAM1 OTUD7A METTL16 SOX2 TLR3 LPIN1 PLCL1 PAX6 EPHA4 MBD5 NRG4 NXN GABRG2 CTNNA3 KIF5C MLXIPL CHL1 SMYD3 FGA PACRG RGS7 HBA2 PRKN CSMD1 TTC34 CHRM3 GPATCH2 AKT3 CHRFAM7A SATB2 PITPNC1 PARK7 BRD1 CACNA1C KIF26B HEXB ARID1B IGF1R ADK MCPH1 DOCK6 NRXN1 KCNT2 ARRDC1 INPP5A WWC2 BMPR1A FOXC1 DPYD PRELID2 ZEB2 NT5M TTC6 ELP4 GRM8 C17orf67 KIRREL3 CFHR2 CPT1A GRAMD2B TAFA1 HEXA MYT1 NSD1 BTRC CDH9 TBX5 ADORA2B CDH12 NIPBL ZSCAN5A VCPIP1 COL3A1 TSPAN12 BMP2 DYNC2H1 HBQ1 LARGE1 MMUT GLI3 PTPRD MED13L PEX26 ARHGEF16 GPR137B
Column: ncomms14366-s2.xlsx-Sheet1-Ensembl_Gene_ID
Caption: Supplementary Data 1Solitary Class P gene list

Genes (196): TRANK1 PRELID2 RBFOX1 IGSF21 NFIA CACNA1C QKI GLI3 GPHRA CNTNAP2 NF2 CDH12 PRKN MTA1 ARRDC1 PAX2 OTUD7A KCNT2 GABRG2 NALCN PRDM16 ARID1B DPYD PDZK1 EPHA4 SNRPN CHD8 MED13L DOCK6 MMUT NRXN1 ROBO1 INPP5A WWC2 SOX2 OCA2 NT5M PPP1R9A CREBBP ROR2 TRPS1 FBN1 CFHR2 LRBA TSPAN12 TLR3 NBPF11 BRD1 FOXP1 MYH7 KIF26B PCDH15 CFTR TTC34 GPATCH2 RIMS1 TTC6 MEF2C IRX1 PAFAH1B1 TCF4 TCOF1 GALNTL6 KANK1 TBC1D7 KIF5C C17orf67 CTNNA3 PARK7 MSX2 KIRREL3 PITPNC1 GPR137B SATB2 CPT1A DGCR6L NF1 NRG4 COL1A2 MYT1 FAT4 CHD7 ELP4 VCPIP1 UBE2L3 USP18 DOCK8 GPHRB RUNX2 HBQ1 PTPRC NR3C2 YWHAE FBXL18 SCN1A MCPH1 BMPR1A ARHGEF16 CDYL CADM2 PACRG HERC2 MLLT3 HEXA LPL PARP10 PPFIBP1 SPHKAP ST6GALNAC3 LAMA2 CHL1 NKAIN2 WNK1 AKT3 PMS1 GRID2 NRXN3 BTRC PAX6 GRAMD2B MBD5 FGA ACVR2A GLIS3 METTL16 ANK1 PLCL1 ASPM PRDM2 PRKCZ ACOX1 NIPBL CHRFAM7A ADK CDH13 ADGRL1 SMG6 DYNC2H1 UBE3A BPNT2 CACNA1A CSMD1 LPP MRPL23 COL11A1 ARHGAP11B PEX26 IGF1R FOXL2 SUGCT HEXB SNUPN MLXIPL ADORA2B PARD3B ZEB2 DOCK3 NSD1 RAI1 HBA2 PTCH2 GRM8 GRM7 DAAM1 ZSCAN5A PTCH1 CDH9 MNX1 SMYD3 RASGEF1B LRRC28 AUTS2 DUSP10 CYBA EPCAM RYR2 CHRM3 FBN2 XPO1 COL3A1 SHANK3 TBX5 NXN TAFA1 BMP2 FOXC1 LARGE1 PTPRD CDR2 LPIN1 EHMT1 IRX2 MSH2 TNRC18 RGS7 LRP1B
Column: ncomms14366-s2.xlsx-Sheet1-Associated_Gene_Name
Caption: Supplementary Data 1Solitary Class P gene list

Paper: PMC5309798
